Paper: PMC12774561
Gene lists read by software from the paper's tables and supplementary files (Rummagene). Names were converted to human gene symbols, whatever the organism studied; row order is not kept.

Column: OncolRes-34-69612.nxml-Table_1-Transcription_factor
Genes (8): CEBPB E2F1 EBF1 ELK4 HNF4A PBX1 SP1 TP53
